Gene lists read by software from the paper's tables and supplementary files (Rummagene). Names were converted to human gene symbols, whatever the organism studied; row order is not kept.

Genes (9): COMT, DAOA, DISC1, DRD3, DTNBP1, HTR2A, NRG1, SLC6A3, SLC6A4
Column: v1.xml-Table_1-Gene

Paper: PMC3577417
